Paper: PMC10850146
Source: Rummagene, which extracts columns of genes from supplementary tables. Genes are given as human symbols even where the study used another organism, and not in the table's order.

Column: 41598_2024_53560_MOESM10_ESM.xlsx-supplement_table_1-Unnamed_1
Genes (86): ACR, ADAM10, ADAM17, ADNP, AFG2A, AOC2, AOC3, AP1S1, APC, APOA4, APP, AQP1, AQP2, ARF1, ATOX1, ATP13A2, ATP5F1D, ATP6AP1, ATP7A, BACE1, BECN1, CCDC22, CCND1, CDK1, CDKN2A, COA6, COG2, COX17, COX19, CUTA, CUTC, DBH, F8, FDX1, FKBP4, FOXO1, GLS, GSK3B, HAMP, HEPH, HEPHL1, HSF1, IL1A, JUN, LACC1, LCAT, LIAS, LIPT1, LOX, LOXL1, LOXL2, LOXL4, MAPT, MDM2, MMGT1, MT1A, MT1B, MT1F, MT1H, MT1M, MT1X, MT3, MT4, MTF1, NFE2L2, OR5AR1, P2RX4, PARK7, PDHB, PIK3CA, PRND, PRNP, PTEN, SCO1, SLC31A2, SNAI3, SNCA, SNCB, SNCG, SOD1, SOD3, SP1, SUMF1, TMPRSS6, XAF1, XIAP

Column: 41598_2024_53560_MOESM13_ESM.docx-0-Gene_name
Genes (134): AANAT, ABCB6, ACR, ADAM10, ADAM17, ADAM9, ADNP, AFG2A, AKT1, ALB, ANG, ANKRD9, AOC1, AOC2, AOC3, AP1B1, AP1S1, APC, APOA4, APP, AQP1, AQP2, ARF1, ATOX1, ATP13A2, ATP5F1D, ATP6AP1, ATP6V0A2, ATP7A, ATP7B, BACE1, BECN1, CASP3, CCDC22, CCND1, CCS, CDK1, CDKN2A, COA6, COG2, COMMD1, COX11, COX17, COX19, CP, CUTA, CUTC, CYP1A1, DAXX, DBH, DCT, DLAT, DLD, F5, F8, FDX1, FKBP4, FOXO1, FOXO3, GLS, GPC1, GSK3B, HAMP, HEPH, HEPHL1, HSF1, IL1A, JUN, LACC1, LCAT, LIAS, LIPT1, LOX, LOXL1, LOXL2, LOXL3, LOXL4, MAP1LC3A, MAPT, MDM2, MMGT1, MOXD1, MT1A, MT1B, MT1E, MT1F, MT1G, MT1H, MT1HL1, MT1M, MT1X, MT2A, MT3, MT4, MTF1, MTF2, NFE2L2, OR5AR1, P2RX4, PAM, PARK7, PDHA1, PDHB, PIK3CA, PRND, PRNP, PTEN, RNF7, S100A12, S100A13, S100A5, SCO1, SLC11A2, SLC31A1, SLC31A2, SNAI3, SNCA, SNCB, SNCG, SOD1, SOD3, SORD, SP1, STEAP1, STEAP2, STEAP3, STEAP4, SUMF1, TFRC, TMPRSS6, TP53, TYR, XAF1, XIAP
